Paper: PMC10182178
Gene lists read by software from the paper's tables and supplementary files (Rummagene). Names were converted to human gene symbols, whatever the organism studied; row order is not kept.

Column: main.nxml--Gene
Caption: in patients with AML. Among 19 genes that passed these 2 criteria (Figure 4A-B, **Table 1**)  Etoposide genes significantly associated with at least 2 time exposures and at least 1 clinical outcomeUnadjustedABCC1PRKDCRAD54L2ZNF451CCNFNHEJ1CBFBIMPDH2RUNX1SLC25A32TARDBPADRM1ALDOACKS1BCTBP1HSD17B12HYPKMYBPPP2R1ARAD23BRPESEC23BSKP2TKTTOP2ATUT7
Genes (26): ABCC1 ADRM1 ALDOA CBFB CCNF CKS1B CTBP1 HSD17B12 HYPK IMPDH2 MYB NHEJ1 PPP2R1A PRKDC RAD23B RAD54L2 RPE RUNX1 SEC23B SKP2 SLC25A32 TARDBP TKT TOP2A TUT7 ZNF451

Column: BLOODA_ADV-2022-007934-mmc1.xlsx-Supplemental_Table_S7-Supplemental_Table_S7_Accell_SMARTpool_Human_siRNA_target_sequences_and_Human_Taqman_Gene_expression_assays_used_in_experiments
Caption: Supplemental Tables
Genes (5): GAPDH PRKDC RAD54L2 TOP2A ZNF451
